Gene lists read by software from the paper's tables and supplementary files (Rummagene). Names were converted to human gene symbols, whatever the organism studied; row order is not kept.

Genes (20): ATP11B PPIA EPB41L3 ASZ1 ARL4C NREP XRCC5 SERBP1 PM20D2 SOCS2 CBR4 BTF3L4 E2F5 TMPRSS3 FAM117B MYLIP RBM17 ENPP2 LGALS13 PFKP
Column: oncotarget-06-12710.nxml--Gene_symbol
Caption: We first used the HumanHT-1**2**  The top 20 candidate genes downregulated in KSHV+ PEL cells treated by SASPBCP-1ASZ1ARL4CNREPSOCS2FAM117BLGALS13PPIABTF3L4XRCC5E2F5ENPP2PFKPRBM17EPB41L3ATP11BSERBP1PM20D2MYLIPCBR4TMPRSS3

Paper: PMC4494968
